Source: Rummagene, which extracts columns of genes from supplementary tables. Genes are given as human symbols even where the study used another organism, and not in the table's order.

Genes (8): BGN, C3, COL16A1, COXFA4L3, DRAM1, KLF9, P3H1, VCAN
Column: ijms-26-12024.nxml-Table_1-Symbol

Paper: PMC12733209
